Paper: PMC13561861
Source: Rummagene, which extracts columns of genes from supplementary tables. Genes are given as human symbols even where the study used another organism, and not in the table's order.

Column: 44161_2026_849_MOESM3_ESM.xlsx-ST03-Unnamed_4; 44161_2026_849_MOESM3_ESM.xlsx-ST05-Unnamed_4; 44161_2026_849_MOESM3_ESM.xlsx-ST07-Unnamed_5
Genes (354): FBLN1, MTOR, SLAMF1, MS4A1, GLIPR1, CD209, GHRL, FCGR1A, PRCP, NKG7, IL1R2, TYROBP, RERGL, CD69, CLNK, TCIM, CX3CR1, ARFGEF3, PCOLCE, COL1A2, ADAMTS1, FCER1G, MMRN2, COL5A2, AGER, UBE2C, PROX1, ITGAM, DNASE1L3, HAMP, CRISPLD2, PLA1A, THY1, CYP4B1, TTN, LIF, PLCG2, THEMIS2, MDM2, ACKR1, IL2RA, SLC18A2, MNDA, FLOT1, CSF2RA, GPC3, APCDD1, ACTA2, TM4SF18, DST, APOLD1, MARCO, C7, FCGR3A, ADGRE1, CENPF, IL33R, GZMB, FFAR2, C1orf162, ICAM1, SERPINB9, MCF2L, CCR2, IRF8, NPDC1, CD2, ESR1, RTKN2, MSX1, TAP1, FAS, CX3CL1, STC1, FCN1, CD80, TNXB, FXYD2, ERG, CD4, CD40LG, SOX18, CCL4, SLC26A2, TLR4, GGH, EGFL7, CCDC39, PDGFRB, PLAC9, MMRN1, CXCR4, CTSK, SNCG, FGL2, CD3D, FCER1A, C4B, COCH, ECSCR, MEDAG, TMC5, LTBP2, GZMA, PPP1R1A, CD86, GEM, CLIC6, VWA5A, CXCR3, CD93, KRT7, BTNL9, THAP2, IGF1, KCNH7, BMX, ERBB2, BRD2, POSTN, SCGN, HMGCS2, PDPN, LYPD5, CD163, CNN1, CD14, MS4A4A, KCNK3, COXFA4L3, KLRB1, DNAAF1, RETN, CPA3, SIGLEC1, GNLY, CXCL2, GPC1, TCF4, LILRA5, IL6R, CYP1A1, VWF, APOBEC3A, TCF15, FOSB, PLAUR, SRPX, BCL2L11, KNG1, EDNRB, CSF3, ALDH1A3, CYTIP, PMP22, DIRAS3, LGI4, STC2, PCNA, CAV1, LHFPL5, MET, DUSP2, CCR6, CSF2RB, CD40, DES, SH2D3C, VSIG4, MYH11, LY86, AQP3, LEF1, CD300E, MPEG1, SFRP4, SELP, PSMB8, VCAN, ADAM28, TOX, CD72, CFB, CCL5, CLECL1, OGN, CAVIN2, RAMP2, MS4A6A, SMYD2, SELE, ASPN, SPI1, CHST15, IGSF6, KCNMA1, CCR7, THBS4, RIDA, MLPH, TNFRSF9, EDN1, HPGDS, CD34, SLAMF7, PPARG, SLC26A3, MYLK, GATM, TIMP4, SNAI1, LYVE1, MYBPC1, CD8A, CLEC10A, CDK1, PILRA, ITGAX, IL3RA, PGR, CAVIN1, MKI67, GATA3, MYC, PTPRC, HES4, CTSS, STEAP4, TOP2A, PRF1, CTLA4, LY6G5B, FBN1, CD68, C5orf46, TNC, BASP1, PTN, TRIM26, CDH4, TREM2, RGS16, CA4, FSTL3, KIT, EGFR, CD274, AR, SNCA, PECAM1, PEBP4, MS4A2, TBX3, DERL3, PLIN4, S100A12, CD70, MAMDC2, ANPEP, CXCL8, CLEC4E, CD79A, MYD88, MEST, AIF1, CD28, MALL, LRTM1, PDCD1, ACE2, CELF4, ACTG2, BANK1, CFTR, GPR183, INMT, SPP1, VCAM1, KLRD1, CD5L, CD247, RAPGEF3, TMEM100, COL1A1, IL1B, PLA2G7, CD27, LAG3, NOMO1, CCNB2, NTN4, TNFRSF4, GNG11, FHL2, GDF15, CD83, TENT5C, ABCC11, ANGPT2, FKBP1A, IL7R, HIGD1B, BTLA, LILRB2, SELL, LYZ, S100A1, ANKS1B, FKBP11, CD5, ADGRL4, MLANA, MZB1, THBS2, PPP1R11, GZMK, ROBO4, FAP, CD3E, CRHBP, BAG6, SERPINB2, TNFRSF13B, GATA2, AQP9, FGFBP2, SEMA3C, SOX17, RND1, PCSK2, PPM1N, TFPI, HAVCR2, CLEC14A, C4A, MS4A7, DCN, KLRC1, LILRB4, PLA2G2A, MRC1, BAMBI, PTGDS, MCEMP1, ABHD16A, LST1, PCP4, PRDM1, MEF2C, LPL, HS6ST3, CTSG, GNL1, SPIB

Column: 44161_2026_849_MOESM3_ESM.xlsx-ST06-Unnamed_4
Genes (355): ESR1, MYH11, TNXB, FKBP11, PLCG2, UBE2C, LILRA5, TFPI, CCDC39, PPARG, KNG1, LILRB4, CAVIN1, GNL1, CSF2RA, SNAI1, CD3D, FCGR1A, AGER, IL6R, THEMIS2, ARFGEF3, SNCG, BTLA, SERPINB2, PCOLCE, LAG3, PEBP4, ACTA2, PSMB8, TMEM100, KCNMA1, CD80, TYROBP, TAP1, SELP, FBLN1, TLR4, SELL, IRF8, FGFBP2, AQP3, TBX3, CD274, HIGD1B, MARCO, RAMP2, SCGN, CYP1A1, LEF1, FOSB, GEM, CXCL8, CTSK, CD14, KLRC1, TOX, AIF1, ERBB2, PRF1, SFRP4, DST, BASP1, FLOT1, IGF1, C5orf46, SPI1, MMRN1, NKG7, LIF, IL1B, CLECL1, TIMP4, IL7R, EDNRB, CX3CR1, TTN, CLIC6, HS6ST3, PDPN, APCDD1, DNAAF1, GPC3, CTLA4, NPDC1, CD68, CSF2RB, MALL, LTBP2, GATA3, CD40, LY6G5B, FCER1G, CD86, PECAM1, IL1R2, APOLD1, GHRL, TOP2A, MMRN2, STC1, MS4A7, MYBPC1, DIRAS3, THAP2, ROBO4, SELE, MS4A1, TRIM26, THBS4, C7, RETN, GZMB, APOBEC3A, S100A12, PCP4, PRCP, FBN1, VWF, ANKS1B, CD69, CD27, MYD88, CAVIN2, DNASE1L3, MS4A4A, ABHD16A, THBS2, CXCL2, NTN4, HMGCS2, PTN, ADAMTS1, CCR7, MDM2, SMYD2, LST1, RAPGEF3, FAP, MPEG1, CD93, LGI4, FCER1A, COL1A2, LY86, BTNL9, CYP4B1, NOMO1, SERPINB9, SLAMF7, ADGRL4, GZMA, FCN1, ADAM28, CLEC10A, PPP1R11, CD79A, MAMDC2, CFB, POSTN, CD83, SNCA, CD4, CD8A, INMT, AR, GZMK, CD72, LILRB2, PDCD1, TREM2, SPIB, VCAM1, PLA2G7, HPGDS, COL5A2, DUSP2, TCIM, CELF4, BRD2, CD5, ALDH1A3, PPP1R1A, CRHBP, SLC18A2, ADGRE1, RTKN2, CFTR, EDN1, HAVCR2, MEST, ACTG2, ECSCR, MYLK, MLANA, MZB1, EGFL7, TNFRSF13B, MS4A2, ERG, SOX18, PRDM1, TMC5, TENT5C, MSX1, FSTL3, RGS16, BMX, PTGDS, PDGFRB, FKBP1A, COCH, SEMA3C, GPC1, MEF2C, LYPD5, CLEC14A, CRISPLD2, CTSG, MCEMP1, CD247, PPM1N, CCNB2, CD34, GNLY, FHL2, MLPH, SIGLEC1, CLNK, ASPN, THY1, SRPX, KIT, FCGR3A, GATA2, VSIG4, DES, TNC, HES4, PMP22, IL2RA, SOX17, IL3RA, DCN, SH2D3C, MEDAG, DERL3, TNFRSF9, AQP9, KLRD1, CD70, GNG11, CD3E, FXYD2, SPP1, PLA1A, CXCR3, ABCC11, PCNA, PLIN4, CYTIP, COXFA4L3, ANPEP, CD2, CXCR4, LHFPL5, LYZ, RERGL, TCF15, CHST15, GATM, CX3CL1, HAMP, CD40LG, MKI67, DPT, S100A1, KCNK3, ACE2, MS4A6A, CNN1, KLRB1, IL33R, ANGPT2, MTOR, SLC26A2, STEAP4, CLEC4E, IGSF6, CA4, FFAR2, GPR183, OGN, CD5L, CD209, CDH4, LYVE1, BCL2L11, CSF3, ITGAX, PROX1, FAS, SLC26A3, GDF15, FGL2, CAV1, BANK1, CCR2, ICAM1, VCAN, MCF2L, CD28, BAG6, SLAMF1, TM4SF18, CD300E, CENPF, COL1A1, ACKR1, PCSK2, TCF4, PILRA, GGH, CD163, MNDA, CCR6, PLA2G2A, CTSS, CCL4, STC2, BAMBI, RND1, CPA3, EGFR, RIDA, C4B, KRT7, MYC, MET, GLIPR1, VWA5A, PTPRC, LRTM1, C1orf162, ITGAM, KCNH7, PGR, LPL, MRC1, PLAUR, CDK1, PLAC9, CCL5, C4A, TNFRSF4

Column: 44161_2026_849_MOESM3_ESM.xlsx-ST09-Unnamed_1
Genes (368): LILRB2, HMGCS2, SLAMF1, BMX, CPA3, PTGDS, PPM1N, CCL4, GPC3, EGFL7, TOX, ADAM28, MCF2L, PDCD1, TOP2A, THY1, FCER1A, SIGLEC1, MS4A1, KRT7, BRD2, CX3CL1, ERG, CCL19, MSX1, CD247, PLAUR, BAG6, KIT, PLA2G2A, AR, IL6R, DES, CD2, PLA2G7, MMRN1, MZB1, RETN, STC2, KNG1, FAP, PLA1A, SELE, TAP1, STC1, THAP2, DNASE1L3, MYBPC1, CD70, MEDAG, CYTIP, CAVIN1, PGR, PEBP4, GZMK, CD300E, POSTN, ARFGEF3, SNCA, SERPINB9, CCL5, CLEC10A, ADIPOQ, KLRD1, CDK1, MEST, MET, CXCL2, CD4, CD86, RTKN2, APOLD1, VCAM1, EGFR, NOMO1, CFHR3, MPEG1, EDNRB, CENPF, MEF2C, PPP1R11, CD8A, C7, SLC18A2, FGL2, SNAI1, CD34, PLCG2, TFPI, DIRAS3, CFB, MTOR, SOX18, ACKR1, MYLK, BCL2L11, PMP22, COL5A2, CLEC4E, IGF1, HAMP, PECAM1, LRTM1, PCNA, SELL, MAMDC2, MS4A6A, ACE2, C4B, CYP4B1, FXYD2, SELP, GPRC5A, CD68, SERPINB2, TRIM26, ACTG2, THEMIS2, FOSB, LAG3, CD27, C5orf46, GHRL, PLIN4, HES4, MYH11, SPIB, CX3CR1, HS6ST3, RBP5, GEM, GLIPR1, COXFA4L3, TM4SF18, HAVCR2, COL1A1, MNDA, TNFRSF9, ITGAM, CD5L, CFTR, TENT5C, CTSK, BAMBI, FSTL3, CD69, PLAC9, FBLN1, KLRB1, SNCG, LGI4, THBS4, PSMB8, FGFBP2, CD72, GNG11, OGN, MLPH, CLEC14A, CTSG, CXCR3, MLANA, GZMB, SPI1, FCGR1A, CCNB2, LILRB4, COCH, NKG7, ACTA2, CAVIN2, GNLY, ITGAX, BBOX1, S100A1, SH2D3C, IL33R, TNFRSF4, KLRC1, DERL3, RND1, CAV1, CLECL1, ANKS1B, MDM2, SCGN, PTPRC, RAMP2, INMT, GATA3, C4A, ADGRE1, ECSCR, MFAP5, TTN, FFAR2, GZMA, MCEMP1, ABHD16A, TCF15, MS4A4A, ADAMTS1, SLC26A2, LST1, RGS16, MALL, MS4A2, LY6G5B, TREM2, ADGRL4, TMC5, CD93, RERGL, CSF2RB, KCNH7, TCF4, NTN4, ANPEP, LY86, UBE2C, IL1B, FKBP1A, ASPN, CELF4, CCR6, MKI67, KCNK3, CTLA4, CD79A, PTN, PCOLCE, CSF2RA, CD274, ALDH1A3, AQP3, GDF15, ESR1, CD163, DCN, LIF, NPDC1, FBN1, KCNMA1, LHFPL5, PRF1, SFRP4, CD3E, CCR2, CD5, MMRN2, BASP1, VCAN, CSF3, IL7R, ADGRG7, MYC, SCUBE1, S100A12, GATM, GNL1, ICAM1, CYP1A1, CCR7, PILRA, ANGPT2, ERBB2, ABCC11, HPGDS, CLNK, SEMA3C, CXCR4, TNXB, IL2RA, SOX17, PRCP, TLR4, SMYD2, THBS2, RIDA, PRG4, PRDM1, CD40, APOBEC3A, FLOT1, FCER1G, PDGFRB, CXCL8, SPP1, EDN1, LILRA5, DNAAF1, CD209, VWF, DST, CCDC39, TYROBP, TNFRSF13B, AGER, TNC, FKBP11, DUSP2, PPP1R1A, GATA2, CLIC6, PDPN, CRISPLD2, TBX3, STEAP4, TCIM, IL1R2, IGSF6, CD28, CD14, IL3RA, HIGD1B, CXCL6, CD83, PDGFRA, BTNL9, LYVE1, COL1A2, CD40LG, FCGR3A, ROBO4, BTLA, APCDD1, SLAMF7, PROX1, FHL2, LTBP2, LYPD5, RAPGEF3, GPR183, CNN1, PCP4, AQP9, PCSK2, MYD88, SLC26A3, SFRP2, FAS, SRPX, IRF8, CA4, CDH4, C1orf162, BANK1, CRHBP, AIF1, MRC1, DPT, MS4A7, CD80, CHST15, TMEM100, GGH, TIMP4, VSIG4, PPARG, LYZ, CD3D, CTSS, LPL, GPC1, MARCO, VWA5A, LEF1, FCN1

Column: 44161_2026_849_MOESM3_ESM.xlsx-ST10-Unnamed_1
Genes (364): APCDD1, SELE, ANKS1B, IL2RA, BANK1, STC2, SERPINB2, ERG, CCR2, IL1B, PDGFRA, TM4SF18, ALDH1A3, IGSF6, MYC, CYP1A1, CXCR4, GNLY, APOLD1, VWA5A, KLRC1, MALL, SCGN, CNN1, EGFL7, KNG1, KLRD1, CDK1, NKG7, CD3E, HPGDS, INMT, PLCG2, CENPF, MCF2L, CFB, CELF4, ITGAX, ADIPOQ, CD163, DNAAF1, NPDC1, GATA2, MYH11, PLA2G7, PPP1R11, CD80, MPEG1, CRISPLD2, MNDA, GPRC5A, CD40LG, TMC5, TENT5C, PROX1, HIGD1B, CHST15, GNG11, MEDAG, CD14, PDGFRB, CD5, FOSB, LIF, MTOR, CLEC10A, CD83, CLNK, CCL19, CD40, PLA2G2A, CD4, LILRA5, BAG6, LILRB4, MCEMP1, GDF15, FGFBP2, CD34, SPIB, CLECL1, MS4A2, TYROBP, TNFRSF4, FLOT1, PSMB8, RAMP2, ACKR1, PGR, VCAN, CD69, CX3CR1, CD79A, PDCD1, CSF3, GHRL, PRDM1, CLEC14A, PTPRC, CA4, NTN4, MSX1, COL1A2, AQP9, IL33R, MET, ASPN, CTSG, IRF8, TIMP4, SFRP2, MS4A6A, DES, SNCA, KRT7, ERBB2, VWF, TCIM, MEF2C, TCF15, LGI4, COXFA4L3, AGER, SOX18, SFRP4, TNFRSF9, CPA3, PLA1A, IL3RA, TMEM100, ABCC11, SLC26A3, CD27, CDH4, ECSCR, GATA3, SIGLEC1, MS4A1, MARCO, GGH, MAMDC2, HMGCS2, SNCG, SLC18A2, CD70, CD72, RND1, CRHBP, BMX, SLC26A2, FAP, OGN, IL6R, PPM1N, GZMK, CAVIN2, RBP5, ACTG2, TBX3, KCNMA1, SOX17, MS4A7, MLPH, FCGR3A, GNL1, THEMIS2, CCDC39, POSTN, MFAP5, SLAMF7, COL1A1, KCNK3, CXCL8, GATM, BCL2L11, MYLK, TNXB, LYZ, ANGPT2, LST1, FCER1A, PPP1R1A, SLAMF1, BRD2, DCN, C4B, FAS, DIRAS3, SPI1, HS6ST3, BBOX1, TCF4, CTLA4, THAP2, ACE2, FCGR1A, CCL4, S100A1, FBLN1, PRG4, DERL3, BAMBI, CD86, SPP1, FHL2, HES4, C4A, MRC1, ROBO4, PTN, ADGRL4, PCNA, PCP4, FSTL3, CFHR3, CD247, CSF2RB, MS4A4A, C7, CD28, BASP1, FCN1, FGL2, ESR1, PLAC9, CD8A, FCER1G, PCSK2, CX3CL1, CD300E, UBE2C, GEM, CXCL2, TAP1, CD274, SMYD2, ARFGEF3, SH2D3C, VCAM1, KLRB1, IL7R, CTSK, LTBP2, CAVIN1, SRPX, PDPN, THBS2, FXYD2, ACTA2, LYPD5, CLIC6, STC1, TFPI, GPC3, TNC, PRF1, GLIPR1, EDN1, C5orf46, RERGL, THY1, CLEC4E, PLIN4, TNFRSF13B, COL5A2, VSIG4, LY6G5B, TRIM26, ICAM1, FBN1, BTNL9, CFTR, CD2, LILRB2, SEMA3C, SERPINB9, RGS16, CSF2RA, GZMB, PPARG, MMRN1, ADAM28, LY86, DST, CXCL6, LHFPL5, MDM2, GPR183, KIT, CCR7, HAMP, PRCP, BTLA, CTSS, ADGRE1, COCH, ITGAM, CXCR3, LYVE1, EGFR, LPL, KCNH7, STEAP4, AQP3, HAVCR2, FFAR2, CD209, MMRN2, EDNRB, NOMO1, MLANA, SELL, SELP, CCNB2, RIDA, GZMA, PLAUR, S100A12, TTN, MKI67, THBS4, SNAI1, PECAM1, MEST, CAV1, AIF1, PMP22, TLR4, IL1R2, CYTIP, LEF1, PCOLCE, DPT, DUSP2, FKBP1A, TOX, AR, LRTM1, CD5L, PILRA, PEBP4, C1orf162, TOP2A, RTKN2, CYP4B1, MZB1, MYD88, TREM2, FKBP11, ADAMTS1, CD68, CCL5, CCR6, PTGDS, CD93, LAG3, RAPGEF3, IGF1, ABHD16A, CD3D, DNASE1L3, GPC1, ANPEP, APOBEC3A

Column: 44161_2026_849_MOESM3_ESM.xlsx-ST11-Unnamed_1
Genes (361): PGR, PTGDS, PDGFRB, ROBO4, PROX1, MYLK, LEF1, GDF15, KLRB1, LILRB4, GPC1, MALL, ARFGEF3, TAP1, ITGAX, KLRC1, CAVIN1, SOX17, SMYD2, EDN1, CYP1A1, POSTN, CLEC4E, MYBPC1, CCL5, THAP2, DST, THEMIS2, FCGR3A, PLA1A, MYD88, PCSK2, CFHR3, PPP1R1A, SELE, CD300E, NTN4, TNXB, CNN1, CLECL1, GPRC5A, MMRN1, ADGRE1, IL2RA, STC1, AQP3, CTLA4, MMRN2, BAG6, KIT, APCDD1, CYP4B1, C1orf162, FKBP11, KCNK3, AR, CD4, TBX3, LTBP2, BTLA, GZMA, PLIN4, SELP, KCNMA1, SNAI1, PSMB8, CENPF, LYPD5, LY6G5B, DPT, KNG1, FBLN1, FCER1G, FAS, LST1, NPDC1, CTSK, TOP2A, PLCG2, GZMK, CD14, DCN, CAV1, CD28, CXCR4, TNC, CD79A, PCP4, PCNA, BCL2L11, FSTL3, AQP9, DERL3, KCNH7, CD40LG, ABHD16A, CTSS, APOLD1, PEBP4, FHL2, IL33R, CD69, INMT, HIGD1B, LAG3, CCL4, PLAC9, FGFBP2, CD2, SEMA3C, AIF1, FFAR2, GEM, COL1A2, TOX, GHRL, THBS4, MCF2L, CCL19, RERGL, ICAM1, EDNRB, SLC26A3, HES4, MFAP5, RAMP2, ANKS1B, CCDC39, LPL, CRHBP, ANPEP, ERG, CD68, GNLY, CXCL2, PECAM1, CPA3, COCH, SCGN, AGER, FGL2, LYVE1, SH2D3C, MPEG1, VCAM1, VCAN, COXFA4L3, MS4A2, CFTR, GPC3, SRPX, ACE2, SIGLEC1, PLA2G7, EGFL7, PPP1R11, GGH, CD5, IL1B, FCER1A, VSIG4, MS4A1, SERPINB9, ABCC11, ACTA2, CXCR3, PDGFRA, CD70, FAP, CTSG, IL7R, HPGDS, RAPGEF3, ERBB2, CRISPLD2, HMGCS2, TCIM, PLA2G2A, HAMP, PRF1, IGSF6, PTN, CD5L, FLOT1, TRIM26, TNFRSF13B, GATA2, BBOX1, CD274, MZB1, TCF15, DNASE1L3, TENT5C, MS4A4A, CD209, MYC, SELL, KLRD1, IL6R, THY1, IL1R2, VWA5A, RBP5, TM4SF18, ANGPT2, ADGRL4, BAMBI, CD27, C5orf46, SNCG, CLEC14A, FCN1, MEF2C, MRC1, CSF2RA, HS6ST3, CSF2RB, MTOR, SPP1, CX3CR1, PPM1N, CCNB2, MS4A7, LRTM1, SOX18, SFRP2, ADIPOQ, TMEM100, CHST15, TMC5, TCF4, THBS2, GNG11, CX3CL1, ASPN, DIRAS3, PLAUR, BMX, IGF1, ALDH1A3, DNAAF1, BRD2, CA4, ACKR1, TTN, PMP22, CD34, C7, STEAP4, BANK1, CLEC10A, CFB, SLAMF7, CD72, LY86, TNFRSF4, MET, BASP1, SNCA, CD86, MARCO, CCR6, ECSCR, SFRP4, MNDA, VWF, LIF, GZMB, PRDM1, MLPH, PRCP, MS4A6A, PDCD1, SPIB, GPR183, SLAMF1, SPI1, CCR7, CD80, TFPI, C4A, MKI67, CD163, ESR1, MYH11, ADAMTS1, APOBEC3A, LGI4, SERPINB2, FKBP1A, CXCL6, RGS16, CD83, GATM, RTKN2, TREM2, ADAM28, LILRB2, LHFPL5, DUSP2, PPARG, ITGAM, PILRA, IRF8, COL5A2, PTPRC, CDK1, TLR4, OGN, GNL1, TNFRSF9, FCGR1A, PCOLCE, CSF3, CYTIP, CD8A, CLNK, PDPN, MDM2, CD247, MEST, NOMO1, ACTG2, S100A1, MSX1, LILRA5, LYZ, HAVCR2, CD3E, FBN1, RIDA, SLC18A2, UBE2C, CLIC6, TIMP4, CCR2, CD93, MAMDC2, CD3D, IL3RA, FOSB, GLIPR1, NKG7, CXCL8, CAVIN2, COL1A1, TYROBP, MEDAG, CD40, STC2, DES, SLC26A2, MLANA, CELF4, BTNL9, C4B, RND1, GATA3, EGFR, CDH4, S100A12

Column: 44161_2026_849_MOESM3_ESM.xlsx-ST12-Unnamed_1
Genes (346): THEMIS2, BTLA, MARCO, ABHD16A, TNFRSF4, SIGLEC1, PILRA, CTSK, CSF2RA, CRISPLD2, SLAMF1, AQP3, PROX1, PMP22, GPC1, CXCL6, VWF, PLIN4, GGH, DNASE1L3, MS4A6A, LAG3, FKBP1A, CD27, CD86, DIRAS3, SCGN, OGN, SLAMF7, TMEM100, CCL19, IL6R, TENT5C, CLNK, FCGR1A, PCSK2, MEST, CD69, MYC, PRCP, FGFBP2, INMT, BRD2, CAVIN1, LILRB4, CD3D, COL5A2, MZB1, CD4, CTLA4, KCNK3, FCGR3A, GZMA, ADAMTS1, CLECL1, CYP4B1, MALL, TOX, LPL, CFB, STC2, CCR7, POSTN, CX3CR1, LY6G5B, SELE, LRTM1, CCL4, KLRB1, S100A12, C5orf46, ADGRE1, SOX17, MS4A2, ADGRL4, ASPN, MET, CFHR3, TNFRSF9, CD83, MEF2C, IL1B, MNDA, FBN1, AQP9, MKI67, TYROBP, MDM2, VCAM1, DST, APCDD1, STEAP4, PLAUR, CLEC4E, MAMDC2, DUSP2, GZMK, ECSCR, CHST15, KCNH7, CAVIN2, GATM, GPC3, CTSS, RERGL, CLEC14A, ANGPT2, SRPX, MYD88, ROBO4, BANK1, FKBP11, TNC, MS4A7, MMRN1, PLAC9, GNL1, TCF4, FSTL3, GPR183, HMGCS2, SPIB, FBLN1, PRDM1, ANKS1B, CYTIP, IRF8, CD163, KIT, EDNRB, C1orf162, MS4A1, ACE2, VWA5A, RAPGEF3, GNLY, DES, MSX1, BTNL9, LYPD5, PTN, RBP5, CCR6, RND1, COCH, HS6ST3, DNAAF1, MRC1, SMYD2, LEF1, MLPH, LILRA5, LY86, ACTA2, CELF4, CNN1, TREM2, CYP1A1, PCP4, FAP, SPP1, LTBP2, MYLK, ITGAM, SNAI1, MPEG1, BASP1, PDGFRB, LST1, TCIM, CD5L, CD300E, PLA2G7, MTOR, CRHBP, COL1A2, PCOLCE, ALDH1A3, MYH11, NOMO1, TNXB, PDGFRA, PTGDS, FFAR2, GNG11, CA4, ADAM28, CFTR, APOLD1, GLIPR1, CPA3, CD68, GATA2, HIGD1B, CD274, ESR1, TLR4, BAG6, CD34, TTN, C4A, CD8A, LGI4, TFPI, KCNMA1, THBS2, CCL5, CCR2, MMRN2, IL7R, ITGAX, HPGDS, EGFR, MCF2L, LILRB2, TM4SF18, CD72, ACTG2, CENPF, ACKR1, MEDAG, LYZ, CSF2RB, RIDA, ERG, COXFA4L3, IGSF6, THAP2, THBS4, PGR, UBE2C, TOP2A, SEMA3C, EGFL7, CD14, PDPN, LHFPL5, CXCL2, CXCR4, LYVE1, DCN, BAMBI, DERL3, CD93, SH2D3C, HAVCR2, AR, SNCA, CD5, FGL2, CD209, CD3E, BMX, SFRP4, STC1, PLA1A, PECAM1, PRF1, AGER, C4B, CAV1, FLOT1, CD79A, APOBEC3A, S100A1, MFAP5, VSIG4, PPARG, CXCR3, FCER1G, KLRC1, ERBB2, ARFGEF3, RTKN2, FCN1, PPM1N, SNCG, CD40LG, GATA3, IGF1, TAP1, ICAM1, HAMP, SOX18, CD247, RGS16, FHL2, CX3CL1, EDN1, CD28, LIF, GZMB, NTN4, DPT, CD80, CDK1, PSMB8, PCNA, PEBP4, CCDC39, C7, TIMP4, IL2RA, CD2, PPP1R1A, HES4, NKG7, PTPRC, COL1A1, MS4A4A, THY1, GEM, SELP, SPI1, RAMP2, CXCL8, GHRL, NPDC1, CDH4, SERPINB9, FOSB, TMC5, FAS, CLEC10A, SLC26A2, TCF15, IL33R, KLRD1, TBX3, CLIC6, PLCG2, PPP1R11, VCAN, CD40, ANPEP, AIF1, BCL2L11, IL3RA, TRIM26, PLA2G2A, IL1R2, SLC26A3, FCER1A, SELL, CCNB2, TNFRSF13B

Column: 44161_2026_849_MOESM3_ESM.xlsx-ST13-Unnamed_1
Genes (355): CFHR3, TOP2A, FKBP1A, CXCR4, FFAR2, SLC18A2, HMGCS2, AQP9, MDM2, MFAP5, VCAM1, FAP, LIF, CD3D, KCNK3, DNAAF1, SNCA, MYH11, SPIB, ACTG2, CD2, MMRN1, CD40LG, KIT, CLEC10A, HAMP, LY86, BRD2, GEM, MZB1, TNFRSF13B, FLOT1, LPL, KNG1, SELL, MS4A1, ADAM28, CCNB2, CD3E, GPC3, TNFRSF4, TCF4, ROBO4, AQP3, LYPD5, PMP22, MYD88, MLPH, RIDA, PILRA, SNAI1, STEAP4, PCSK2, CENPF, THAP2, CXCL8, MAMDC2, CXCR3, C4A, SRPX, EGFR, HPGDS, ECSCR, CFB, PPP1R11, GNLY, GLIPR1, THBS2, CD163, CLIC6, S100A12, STC2, PEBP4, AIF1, CX3CR1, ASPN, TCF15, NOMO1, FGL2, CSF2RA, CD4, SERPINB2, CTLA4, EGFL7, CD93, ERBB2, PRDM1, IL7R, CD83, LILRA5, MYC, CFTR, CD86, HIGD1B, CCR6, LAG3, GGH, PLA1A, AR, C4B, MKI67, CD5L, TBX3, FOSB, TENT5C, NPDC1, CD68, TMC5, SFRP4, KCNMA1, CYP1A1, CLEC4E, ITGAX, ITGAM, RTKN2, CCL5, FCER1G, LTBP2, VSIG4, NTN4, CYTIP, IL33R, MEF2C, FCGR3A, STC1, S100A1, TRIM26, CTSS, RAMP2, GNL1, IL6R, SELE, GATA3, CD79A, IL3RA, CAV1, RERGL, MMRN2, SERPINB9, PDGFRA, BAG6, IL1R2, CRISPLD2, CYP4B1, PCOLCE, CCR2, ABCC11, MNDA, FCGR1A, INMT, HAVCR2, THEMIS2, OGN, PCNA, ADAMTS1, PPARG, FCN1, CCR7, LHFPL5, ARFGEF3, CD28, MS4A4A, COL1A1, KLRC1, PTN, EDN1, DES, DST, CD70, CNN1, CPA3, IL2RA, NKG7, CD247, CD34, TMEM100, PLA2G7, PLAC9, MYBPC1, COCH, PTGDS, FGFBP2, VCAN, GPC1, MS4A2, ANPEP, MRC1, ALDH1A3, DPT, GPR183, GHRL, KLRD1, DIRAS3, PGR, MEDAG, FCER1A, APCDD1, CD5, PLA2G2A, CLECL1, CLNK, THY1, ACTA2, GZMK, CTSK, CDH4, ACE2, POSTN, CXCL2, ADGRE1, ADIPOQ, LILRB4, CD300E, PLIN4, SLC26A2, COL1A2, CA4, SMYD2, C7, TFPI, APOLD1, BCL2L11, TIMP4, CD40, SPI1, THBS4, GATA2, CD8A, PRCP, ADGRL4, MET, MPEG1, PPP1R1A, MEST, GZMA, RAPGEF3, CDK1, ABHD16A, CX3CL1, LRTM1, PECAM1, GZMB, SLAMF1, CD72, COXFA4L3, MTOR, GATM, MLANA, PLCG2, MYLK, PTPRC, TM4SF18, PDGFRB, BTNL9, CSF3, KLRB1, SIGLEC1, CD27, TOX, FAS, MSX1, SNCG, TREM2, MS4A7, IRF8, CELF4, RND1, IL1B, SOX18, PSMB8, BAMBI, IGSF6, DCN, ANKS1B, GNG11, SLAMF7, DUSP2, LST1, C5orf46, TNFRSF9, FKBP11, PPM1N, TCIM, CXCL6, HS6ST3, CHST15, KCNH7, CD69, CD209, PROX1, ESR1, SPP1, MARCO, SOX17, TTN, SCGN, COL5A2, DERL3, ANGPT2, APOBEC3A, EDNRB, LILRB2, FHL2, LGI4, TNC, TNXB, ICAM1, PDPN, SH2D3C, RGS16, SELP, CAVIN2, MCF2L, PRF1, LEF1, LYZ, MALL, CCL4, CD274, IGF1, ACKR1, ERG, BTLA, BASP1, VWF, SEMA3C, HES4, TAP1, FBN1, CD14, BMX, CLEC14A, PDCD1, CCDC39, TYROBP, PRG4, LYVE1, FBLN1, UBE2C, TLR4, AGER, VWA5A, MS4A6A, PCP4, MCEMP1, LY6G5B, PLAUR, BANK1, SLC26A3, FSTL3, CSF2RB, CAVIN1, DNASE1L3, CD80, C1orf162

Column: 44161_2026_849_MOESM3_ESM.xlsx-ST15-Supplemental_Table_15_Targeted_probe_list_for_Xenium_panel
Genes (475): CD8A, MEF2C, SLC4A1, THEMIS2, SOX17, LY6D, GYPA, TFPI, IL3RA, GPC1, FOSB, POSTN, LILRB4, ANGPT2, MCF2L, CD5, CLEC10A, CD40LG, AMY2A, CD93, CLEC14A, MEST, CD274, ADIPOQ, CX3CL1, TSPY3, THBS4, BCL2L11, PTN, ZCCHC12, VWA5A, GDF15, CCR6, ANPEP, BMX, TMEM174, SLC18A2, CCL5, CLC, CD4, GYPB, OPRPN, FOXI1, MMRN2, PITX1, PLA2G2A, SLC22A9, ITGAM, MYBPC1, TNFRSF13B, GATM, TIFAB, INS, ARC, CPA3, FKBP1A, GPRC5A, ALB, LYVE1, CIMIP1, CCDC39, MEDAG, FCN1, FCN2, TRIM26, CD72, GZMB, TAC1, KRT7, ALAS2, BTNL9, CD69, LRTM1, FGL2, CLEC4E, COL17A1, SRPX, MYLK, COL5A2, VCAN, PPP1R1B, C4B, CYP3A4, CD5L, PRG4, ELF5, CDK1, PLAC9, DST, GGH, CD79A, CYP2F1, CFTR, PLA2G7, IGF1, DPT, APOA5, LGI4, CCR8, RIDA, XCR1, TOX, RND1, TTN, TNC, GKN2, SPIB, UBE2C, RETN, MET, CDH4, MTOR, DES, PTGDS, ARFGEF3, APCDD1, GCG, TMC5, FOXA1, SLC26A3, EDN1, GNL1, FCGR3A, CD86, PRDM1, LPL, SLAMF1, AQP3, PDCD1, BANK1, SMIM24, BBOX1, MS4A6A, BAG6, PEBP4, FSTL3, LEF1, GHRL, MS4A2, CD68, PROX1, CLCA2, CXCL8, VSIG4, FCER1A, AQP8, CNN1, MS4A4A, CFAP276, TNFRSF17, FKBP11, CYP4B1, PDGFRB, KLRB1, GPX2, GNG11, SCGN, KIT, APOBEC3A, CXCL11, CCR7, DNASE1L3, COL1A2, HMGCS2, PECAM1, CYP1A1, CTSG, BRD2, SMYD2, FGFBP1, LY86, HIGD1B, EDNRB, IL2RA, GPC3, SPI1, CYP2A7, TAP1, DPEP1, SELL, SCGB2A1, LAG3, C7, GLYATL1, COL22A1, PSG2, ESR1, SCUBE1, KNG1, ADGRL4, EHF, GATA3, IRF8, RTKN2, ROBO4, MZB1, TAT, ASCL1, CXCL10, ACKR1, CTSK, ALDH1A3, CXCL2, LIF, PPM1N, CFHR1, ADGRG7, PPARG, MLPH, CD1A, GEM, NTN4, FAS, CTSS, SELE, CXCL6, KCNH7, CLECL1, FCER1G, HPGDS, GZMK, FXYD2, ACTA2, CHST15, CD1E, OGN, BASP1, CD19, SIGLEC1, DNAAF1, THBS2, GPR183, EGFR, AHSP, MYC, THY1, LY6G5B, CLIC6, PGR, TSPAN19, FBLN1, CD300E, ABHD16A, KLK11, RBP5, HAMP, PILRA, LILRB2, S100A1, SST, FOXJ1, CRISPLD2, EGFL7, FOXP3, MKI67, ASPN, S100A12, LYZ, INMT, PRF1, IL6R, TENT5C, SLAMF7, HPX, FLOT1, LTBP2, CAVIN2, VWF, RERGL, PCSK2, CDH16, KLRC1, CAV1, IL7R, CSF3, LGR5, PLAUR, FFAR2, VCAM1, BTLA, CD3E, CLNK, COCH, TYROBP, LAMP3, HAVCR2, CTLA4, TNXB, CD3D, DCN, SNAI1, TOP2A, STEAP4, ERG, CD247, MALL, CD1C, PLA1A, CD83, APOLD1, GATA2, SNTN, SH2D3C, STC2, SFTA2, DUSP2, MDM2, ICAM1, TCL1A, IL1R2, ITGAX, DERL3, LILRA5, ECSCR, CYTIP, LST1, PDPN, CAPN8, FBN1, ACTG2, ADAM28, SPDEF, HEMGN, TM4SF4, SOX18, NKG7, GLIPR1, PPY, FCGR1A, SNCA, HS6ST3, SNCG, NOMO1, COL1A1, DMBT1, FHL2, TNFRSF9, SFRP2, PLCG2, ADGRE1, PPP1R11, UPK3B, UBD, SERPINB2, TCF15, BAMBI, CFHR3, C4A, NPDC1, PMP22, AIF1, CENPF, AR, SFRP4, KLRD1, TCIM, CFAP53, TCF4, TFF2, ADAMTS1, CCL27, CD163, CD27, CCR2, PDGFRA, PRCP, HES4, HEPACAM2, FAP, THAP2, CD14, TNFRSF4, TLR4, CD70, RAMP2, TBX3, PSMB8, ERBB2, PLD4, ABCC11, ADH4, PVALB, MMRN1, MYH11, TMEM100, CD28, CRHBP, PLA2G2D, IL1B, C5orf46, CXCL9, TIMP4, NAT8, CA4, ACE2, GNLY, MS4A3, CXCR3, RAPGEF3, KCNMA1, CD2, MPEG1, MNDA, CCL4, AICDA, LHFPL5, SPP1, PTPRC, LYPD5, COXFA4L3, MRC1, PLIN4, STC1, AQP2, SLC26A2, MLANA, C1orf162, CXCR4, CD80, MAMDC2, DIRAS3, MS4A1, IL33R, IGSF6, PCOLCE, CCDC78, LILRA4, EPCAM, AGER, SEMA3C, AQP9, PCP4, CX3CR1, RGS16, CHGA, AGR3, KCNK3, SLC22A8, PPP1R1A, CCNB2, CSF2RA, CD40, TM4SF18, MYD88, FGFBP2, SERPINB3, HLA-DQB2, MINAR2, CLCA1, MCEMP1, TREM2, ASCL3, ANKS1B, CYP2B6, SOX2, MS4A7, CELF4, CFB, MSX1, CSF2RB, KRT20, SERPINB9, CD34, CAVIN1, GZMA, CD209, ADH1C, PCNA, TMEM52B, SELP, MFAP5, UMOD, CCL19, MARCO, C6orf118

Column: 44161_2026_849_MOESM3_ESM.xlsx-ST15-Unnamed_1
Genes (474): TMEM100, HAVCR2, GZMB, GLYATL1, PRG4, SOX18, MALL, DIRAS3, MAMDC2, FAS, CD69, LHFPL5, ADGRL4, MCF2L, ASCL1, ITGAM, GZMA, CLCA1, CDH4, TSPAN19, SOX17, PDGFRA, MYH11, TNFRSF13B, CD3D, CYP2F1, MYLK, CFTR, CD8A, FGFBP2, IL7R, GEM, SMYD2, PLA2G2A, CX3CR1, RIDA, AMY2A, CSF2RB, MET, CCR8, SNTN, TFPI, ABHD16A, CFHR3, FHL2, PTN, ASPN, ECSCR, MS4A2, PSG2, TCL1A, DERL3, CLCA2, CD2, CD80, SRPX, FXYD2, CFHR1, RGS16, LAG3, SLC4A1, CYP4B1, GYPB, MNDA, GATM, DMBT1, AIF1, HPGDS, CFAP53, CRISPLD2, FGFBP1, HEMGN, FBN1, ITGAX, RTKN2, TM4SF18, CD86, TCF4, CLIC6, GPX2, GNL1, SLC22A9, PPP1R11, DST, TAT, RAPGEF3, CD274, FOXJ1, COL1A1, TCIM, IGF1, IL6R, MYBPC1, BAG6, CD27, LST1, MTOR, TAC1, SNCG, AGER, TOX, FOXI1, LGR5, CIMIP1, S100A12, SLC26A2, ASCL3, KLRC1, VWF, LYVE1, KCNH7, SMIM24, INMT, CYP2A7, PTGDS, BANK1, MEDAG, CXCR4, ACKR1, CA4, KRT7, SLC18A2, ANPEP, CD1E, NPDC1, CD83, ROBO4, PROX1, BRD2, AGR3, MYD88, CCDC39, EHF, PCSK2, LYZ, APOA5, KLK11, BCL2L11, ALB, CD28, CD247, TMEM174, MLANA, CD1C, DUSP2, TBX3, LILRB4, MARCO, PTPRC, MS4A3, FKBP11, SFTA2, CLC, SNAI1, CLEC4E, ACTG2, BBOX1, AQP8, FKBP1A, GGH, LGI4, DPT, C4A, GCG, CD70, AQP9, MDM2, TENT5C, BMX, DNASE1L3, MEST, CD1A, SFRP2, BTNL9, IGSF6, C1orf162, PPY, EGFL7, SCUBE1, ANGPT2, CTLA4, PLCG2, S100A1, CYP3A4, SELE, SLAMF7, NOMO1, CLNK, CD72, SERPINB2, CCR2, TMC5, PPP1R1B, COCH, TMEM52B, EGFR, CAPN8, UBD, CAVIN1, RAMP2, SLC22A8, ABCC11, KCNMA1, CHST15, FSTL3, ERBB2, LILRA5, COL1A2, BASP1, TNXB, TSPY3, GNG11, CD40, GNLY, IL1B, CSF3, CCNB2, FCGR1A, ARC, ADGRG7, HES4, SERPINB9, OPRPN, APOLD1, CXCL11, SELL, CD68, CD4, SPI1, LY6G5B, CX3CL1, FCER1A, LY86, CYTIP, MINAR2, GPC1, MYC, AHSP, TTN, SH2D3C, PLAC9, LILRA4, GATA3, MS4A4A, CD40LG, IL2RA, CSF2RA, SCGN, FOSB, PCOLCE, HIGD1B, TM4SF4, COXFA4L3, ACTA2, ERG, C5orf46, C6orf118, TLR4, TYROBP, PRDM1, PLD4, VWA5A, GPR183, ADH1C, EDNRB, INS, LPL, KLRD1, ADAM28, CCDC78, PLA2G7, TNC, CD79A, THBS2, FCGR3A, CAVIN2, PECAM1, ICAM1, FOXP3, ANKS1B, FOXA1, COL22A1, TNFRSF9, CCL5, CYP1A1, PPARG, ACE2, PEBP4, LY6D, ADAMTS1, GPC3, EDN1, PILRA, CD34, UBE2C, PLA2G2D, SPP1, GKN2, SLC26A3, CCR7, THY1, SPDEF, STC2, LIF, PVALB, CXCL8, CFB, KLRB1, CD209, KIT, THAP2, SNCA, PGR, PLA1A, MS4A7, HS6ST3, CTSG, RERGL, FLOT1, TIMP4, VSIG4, TFF2, LRTM1, MLPH, PITX1, TREM2, DES, COL5A2, APCDD1, PMP22, CD5, CXCL10, BTLA, MSX1, MS4A1, LEF1, CELF4, CCL27, HPX, IL3RA, MRC1, SOX2, CTSS, NKG7, UMOD, KNG1, MEF2C, TAP1, SCGB2A1, LTBP2, FAP, AQP3, POSTN, SELP, CTSK, HAMP, FGL2, CXCL9, COL17A1, PSMB8, CXCL2, BAMBI, CD19, ADH4, THBS4, GHRL, SST, XCR1, SEMA3C, ESR1, DCN, LYPD5, PCP4, RBP5, VCAM1, STC1, CNN1, FFAR2, UPK3B, GDF15, TIFAB, SPIB, CD163, CLEC10A, MPEG1, TCF15, CENPF, CCL4, SFRP4, NAT8, GPRC5A, ADIPOQ, ALDH1A3, CCR6, PLIN4, CDK1, MKI67, CFAP276, GATA2, HLA-DQB2, PPM1N, GLIPR1, HMGCS2, MCEMP1, TNFRSF17, CXCR3, KRT20, CD14, FBLN1, TNFRSF4, GYPA, SLAMF1, PRF1, HEPACAM2, DPEP1, CPA3, MMRN2, ALAS2, AQP2, PPP1R1A, DNAAF1, IL33R, MZB1, SERPINB3, MFAP5, LILRB2, LAMP3, AR, CRHBP, CYP2B6, TOP2A, CXCL6, KCNK3, GZMK, PLAUR, PDCD1, RND1, C4B, TRIM26, CDH16, CD93, CD5L, PDPN, IL1R2, NTN4, PCNA, EPCAM, ZCCHC12, CD3E, VCAN, STEAP4, CAV1, CD300E, APOBEC3A, PDGFRB, CHGA, CCL19, ARFGEF3, SIGLEC1, FCN1, OGN, CLEC14A, MMRN1, THEMIS2, ADGRE1, ELF5, IRF8, MS4A6A, AICDA, C7, RETN, FCER1G, PRCP, FCN2

Column: 44161_2026_849_MOESM4_ESM.xlsx-Fig_S4-gene
Genes (59): COL22A1, IL1R2, LYZ, MINAR2, LYVE1, MFAP5, LILRB4, CD68, CAVIN1, SPI1, VSIG4, MARCO, CAVIN2, TBX3, DST, CLCA2, MRC1, HS6ST3, AIF1, RAMP2, MS4A6A, COL5A2, PSG2, THEMIS2, CLEC4E, TYROBP, CELF4, FCER1G, CYP2A7, CD34, CTSS, KCNH7, LRTM1, CLC, CXCR3, MCF2L, FGFBP1, GZMA, PLD4, GPRC5A, CLEC14A, ERG, ANPEP, CLCA1, CD247, LHFPL5, AHSP, TCIM, MS4A4A, EHF, ASCL3, CD3D, SLC4A1, CD3E, GATA3, ELF5, CD163, CD5, CD2

Column: 44161_2026_849_MOESM5_ESM.xlsx-Fig1E-gene
Genes (29): VCAM1, MZB1, PECAM1, CD68, CD1C, XCR1, PDGFRB, MS4A2, ITGAX, ADIPOQ, FOXP3, LILRA4, FHL2, CD8A, CD83, MKI67, CD163, MYH11, PTPRC, SEMA3C, LYVE1, GNLY, BMX, PDGFRA, POSTN, MS4A1, KLRD1, CD3E, SPP1

Column: 44161_2026_849_MOESM8_ESM.xlsx-Sheet1-gene
Genes (95): CD2, CCR7, TNC, PMP22, PRCP, S100A1, CD4, MKI67, CDK1, LYZ, ADIPOQ, FKBP1A, ACKR1, CD34, MMRN1, GZMB, COL1A2, MS4A1, NKG7, PRDM1, CLNK, COL1A1, FGL2, CD83, VCAN, PROX1, MRC1, MS4A6A, THBS4, PTGDS, DCN, MS4A7, EPCAM, GNLY, SPP1, CTLA4, CCL5, VSIG4, LAMP3, MZB1, TENT5C, CD8A, SELP, KIT, CD1C, XCR1, PTPRC, BMX, CD163, FCER1G, CD79A, TFPI, IRF8, FOXP3, MS4A2, TNXB, PECAM1, TMEM100, IL7R, MPEG1, MYLK, LILRA4, SELE, POSTN, ITGAX, GNG11, CD3E, MYH11, CSF2RA, SEMA3C, BANK1, VCAM1, EGFL7, PRF1, FHL2, ACTA2, ICAM1, ADGRL4, CPA3, BASP1, DST, TTN, VWA5A, CAVIN1, IL33R, DES, SLAMF7, KLRD1, FCN1, TOP2A, CD68, FBN1, VWF, PDGFRB, CD247
